Paper: PMC7464164 (part 2 of 4)
Source: Rummagene, which extracts columns of genes from supplementary tables. Genes are given as human symbols even where the study used another organism, and not in the table's order.

Column: jcm-09-02530-s001.xlsx-Table_S7-Table_S7_Target_genes_and_biopsy_miRNAs_downregulated_in_IgG4-ROD_patients_compared_with_orbital_MALT_lymphoma
Caption: Click here for additional data file
Genes (1304): AASS, ABCB5, ABHD11, ABHD13, ABHD17B, ABI3, ABTB2, ACP7, ACVR2A, ACVR2B, ACYP1, ADAM11, ADAM28, ADAM9, ADAMTSL3, ADCY1, ADCYAP1, ADCYAP1R1, ADD3, ADGRA2, ADGRB3, ADGRE2, ADGRL1, ADGRL2, ADNP, ADORA2A, AEBP2, AFDN, AFF3, AGA, AGFG1, AGO2, AHCTF1, AHCYL1, AHCYL2, AHDC1, AHI1, AICDA, AIRE, AKAP11, AKIRIN1, AKT1, AKTIP, ALDH1A3, ALG2, ALX1, AMMECR1, ANGPT2, ANK1, ANKIB1, ANKRD28, ANKRD44, ANKRD54, ANKRD55, ANO10, ANP32E, ANXA6, AP1AR, AP2M1, APOBEC3B, APPBP2, APPL1, AREL1, ARF1, ARFGEF2, ARFGEF3, ARHGAP32, ARHGAP33, ARHGAP42, ARHGAP6, ARHGEF3, ARHGEF40, ARID1A, ARID2, ARID4B, ARL14, ARL15, ARL4C, ARL6IP5, ARL6IP6, ARMC8, ARMCX2, ARMCX3, ARNT2, ARRDC3, ASXL3, ATCAY, ATE1, ATF1, ATF2, ATG7, ATMIN, ATP11C, ATP13A3, ATP6V1A, ATRIP, ATXN7, AVPR2, AZIN1, B4GALT5, BAG1, BAZ1B, BAZ2B, BCAP29, BCAR3, BCL11A, BCL2A1, BEST2, BHLHE22, BHLHE41, BLCAP, BLTP3A, BLVRA, BNIP2, BNIP3L, BPIFB3, BPNT1, BPNT2, BRINP3, BTBD3, BTG1, BTG2, BTLA, BTRC, BUD13, C1QL3, C1QTNF7, C1orf226, C22orf39, C3orf52, C5AR1, C6orf47, C7orf33, C8orf34, C9orf40, CA3, CA8, CAAP1, CAB39, CABLES2, CABP2, CABP4, CADM1, CALB2, CALML4, CALN1, CAMK2N1, CAMSAP1, CAPN6, CASP3, CASP7, CATSPERG, CAV1, CAV2, CBFA2T2, CBY1, CCAR2, CCDC107, CCDC116, CCDC178, CCDC179, CCDC186, CCDC25, CCDC3, CCDC47, CCDC81, CCDC91, CCL2, CCL21, CCNC, CCND3, CCNDBP1, CCNE1, CCNO, CCT5, CD109, CD274, CD2AP, CD34, CD44, CD47, CDC5L, CDC73, CDH9, CDK12, CDK14, CDK6, CDK8, CDKN2B, CDKN2D, CDR2L, CDRT4, CDY1, CDY1B, CEBPB, CELF5, CEND1, CEP350, CEP57, CEP72, CEP78, CFAP20, CFAP298, CFAP58, CFDP1, CFLAR, CFTR, CHD6, CHKA, CHLSN, CHST10, CHST11, CHTOP, CIMAP1A, CIMIP1, CKB, CLCN2, CLEC1A, CLIP1, CLNS1A, CLVS1, CMC4, CMTM6, CNKSR2, CNOT6L, CNOT8, CNOT9, CNPY4, CNR1, CNTN5, COBL, COG7, COL14A1, COMMD10, COMMD6, COPG1, COQ9, CORIN, COTL1, COX16, COX6B2, CPNE4, CPOX, CRAT, CRB1, CRBN, CREB3L2, CRIPTO, CRY1, CSF3R, CSMD2, CSMD3, CSNK1A1L, CSNK1G3, CSRP2, CST1, CSTA, CTDSPL2, CTLA4, CTNNBIP1, CUX2, CWF19L2, CX3CR1, CXXC4, CYB561D1, CYBRD1, CYFIP2, CYP26A1, CYP2C8, DAAM2, DBH, DBX2, DCAF5, DCHS1, DCP1A, DCUN1D4, DCUN1D5, DDN, DDX11, DDX46, DEAF1, DEK, DENND1A, DENND1C, DENND6A, DESI2, DGKE, DHDDS, DHX16, DIO2, DIRAS1, DIRAS3, DIS3L2, DLX4, DMKN, DMXL2, DRC3, DSP, DTX1, DTX4, DUOX2, DUSP16, DVL2, DVL3, DYNLT1, DYNLT3, DYRK1A, DYRK4, DZIP1, EBF1, EBF2, EBPL, ECE2, ECHDC2, EFCAB14, EFHD2, EFNB3, EID1, EIF2AK3, EIF3J, EIF4EBP1, EIF4H, ELF2, ELK3, ELMOD3, ELOF1, ELOVL3, EMSY, EN2, ENY2, EPB41, EPB41L4B, EPHA4, EPHA8, ERCC8, EREG, ERI1, ERMP1, ETNK1, ETV6, EVI5, EVL, EXOC6, EYA1, EZH2, FAAH2, FADS3, FAM120AOS, FAM163A, FAM169A, FAM220A, FAM229A, FANCE, FAR1, FAT4, FBH1, FBLN5, FBXL12, FBXO21, FBXO46, FCER1G, FCGR3A, FCGR3B, FEM1C, FERMT2, FES, FEZF2, FFAR2, FGF6, FGFBP2, FGFR4, FKBP9, FLT3LG, FMN2, FMOD, FNDC5, FNDC8, FOXC1, FOXJ3, FOXL2NB, FOXP4, FOXRED2, FPGS, FPR3, FRG2C, FRMD4A, FSHR, FXYD2, G2E3, G3BP1, G6PD, GABARAPL2, GAL3ST2, GALNT10, GALNT12, GALNT3, GALNT6, GAMT, GAS7, GATAD2A, GATB, GBA1, GDA, GGA3, GGCX, GID4, GJA1, GLCCI1, GLI2, GLRX, GLT6D1, GM2A, GNG2, GOLGA8A, GOT2, GPATCH2L, GPBP1, GPCPD1, GPD1, GPHN, GPM6A, GPR158, GPR3, GPR85, GRAP2, GREM2, GRIA2, GRID1, GRIP1, GRPEL2, GRSF1, GSDMD, GSK3A, GTF3C3, GTPBP1, GUCD1, GYPA, H1-10, H2AX, H3-3B, HAND2, HAP1, HECTD2, HEMK2, HES7, HIF1A, HIPK3, HK1, HLF, HMGA1, HMGXB4, HNRNPDL, HNRNPUL1, HOXC5, HOXD8, HSDL1, HSDL2, HSPA1L, HSPBP1, HTR2C, IBTK, ID2, ID3, IDE, IDI1, IER5L, IFNG, IFT20, IFT74, IFT80, IGFBP2, IGLON5, IGSF11, IL11, IL15RA, IL17RB, ILRUN, ING1, INO80, INO80D, IP6K2, IPMK, IPO7, IQCK, IQCN, IQGAP2, IRF2, ITGAL, ITPRID2, JAZF1, JMJD1C, JMJD8, JOSD1, JPH1, JUP, KANK1, KAT6A, KAT6B, KBTBD4, KCMF1, KCNG3, KCNH1, KCNJ13, KCNK15, KCNMA1, KCTD12, KCTD9, KDELR2, KDM5A, KDM5C, KDM6B, KDM8, KDR, KGD4, KIAA1217, KIAA1958, KIF26A, KLF11, KLF15, KLHL1, KLHL14, KLHL2, KLHL21, KLHL22, KLHL25, KLHL29, KLHL8, KLRK1, KMT2C, KMT5B, KNTC1, KRAS, KRT16, KRT83, L3MBTL3, LAYN, LCAT, LCN6, LDB2, LEKR1, LENEP, LENG8, LETM2, LGALS12, LGALS9B, LGALS9C, LILRB3, LILRB5, LIMCH1, LIMK1, LIN54, LIPH, LIX1, LMAN1, LMF2, LMO3, LPAR3, LPAR4, LPCAT2, LPP, LRRC17, LRRC2, LRRC70, LRRCC1, LRRN1, LRRTM4, LRSAM1, LSM1, LSM14A, LUZP4, LYAR, LYPD5, LYPD6, LYPLA1, LYSET, LYZ, LZTS3, MACF1, MACIR, MAGI2, MAML1, MANEAL, MAP1B, MAP3K11, MAP3K20, MAP3K7, MAPDA, MARCHF2, MARCHF7, MBTD1, MBTPS2, MCOLN2, MCTP1, MCU, MDGA2, ME1, MECOM, MED13, MED29, MEIOC, MEP1A, METAP1, MEX3C, MGARP, MGAT4A, MGAT5B, MGRN1, MGST1, MICB, MID1IP1, MIEF2, MIER3, MIMS1, MIMS2, MINDY2, MISO1, MLH3, MMAB, MMADHC, MMP13, MNT, MOCS1, MON2, MORC4, MOSPD1, MOV10, MPST, MRM3, MROH9, MRPL11, MRPS27, MSANTD2, MSTN, MT1A, MTCH2, MTCL2, MTF2, MTMR10, MTNR1B, MTRFR, MTUS2, MUC4, MXD1, MXD4, MYD88, MYEF2, MYL3, MYO5C, MYOCD, MYOG, MZF1, NBEA, NCAPD2, NCEH1, NCF4, NCOA1, NDFIP2, NDST2, NDUFA11, NDUFC2, NEBL, NEDD9, NEK7, NET1, NEUROD1, NEXMIF, NFAT5, NFIA, NFIB, NFIX, NFU1, NFX1, NFYB, NGEF, NHSL1, NINJ1, NIP7, NKAIN1, NKAIN2, NKAPD1, NLGN1, NLGN2, NLK, NOL3, NOP2, NOTUM, NOVA1, NOX4, NPTX1, NR1D2, NR4A3, NRM, NRSN2, NSA2, NSD3, NSFL1C, NSMCE2, NSMCE4A, NSMF, NSUN6, NTM, NUBP2, NUDCD1, NUP188, OAS3, OGT, OMD, OPA1, OPALIN, OPN4, OPRM1, OSBPL6, OSR1, OSTM1, OSTN, OTULIN, OXER1, P3H4, PABPC1L2A, PABPC1L2B, PACC1, PACSIN2, PAFAH2, PAK5, PAPPA, PAQR3, PARD6B, PARP8, PAX3, PBLD, PCDH15, PCGF3, PCLO, PCNX1, PCSK2, PCSK4, PCTP, PDAP1, PDE3A, PDE3B, PDE4D, PDE7B, PDIA5, PDIK1L, PDLIM1, PDLIM5, PDPN, PEDS1-UBE2V1, PEG10, PELI3, PFN2, PGAP2, PGLYRP3, PHB1, PHC1, PHOX2B, PIP4K2C, PIP5KL1, PJA2, PKIA, PKLR, PKN2, PLD2, PLEKHB1, PLEKHM1, PLIN4, PLLP, PLP2, PLPP1, PLXNB2, PNKD, PNPLA2, PNPLA4, PNPLA7, PON3, POTEF, POTEG, POTEH, POU2F1, POU3F2, PPARD, PPARGC1A, PPARGC1B, PPFIA2, PPIP5K1, PPM1A, PPP1R8, PPP3R2, PPP4R4, PPP6R3, PRDM4, PRKAA1, PRKAA2, PRKACA, PRKACG, PRKCA, PRKD1, PRMT6, PRMT7, PRND, PROM2, PRP4K, PRPF40A, PRR16, PRRT4, PRRX1, PRSS35, PRTG, PSD2, PSG9, PSMB8, PSMD10, PSMD11, PSMF1, PSTK, PTBP3, PTER, PTK2, PTP4A1, PTP4A2, PTP4A3, PTPN11, PTPN2, PTPN4, PTTG1IP, PUF60, PUM1, PWWP2A, PXK, PXT1, QSER1, R3HDM1, RAB14, RAB1A, RAB22A, RAB27B, RAB3GAP1, RABL2B, RAD51AP1, RAD51D, RAET1L, RAI2, RALGPS1, RALY, RAP1GAP, RAP1GDS1, RARA, RASL12, RAVER2, RB1CC1, RBBP4, RBBP6, RBM11, RBM27, RBP5, RCAN2, RCHY1, RCOR1, RDH14, RDH8, RELA, RELCH, RELL1, RELN, REN, REPS2, REXO5, RGS14, RHBDD1, RHBDL3, RHOA, RHOC, RHOT1, RIBC1, RIMBP2, RIMKLA, RIMS2, RIMS3, RIMS4, RIN2, RLIG1, RLN1, RMI1, RMND5A, RNF182, RNF217, RNF222, RNF38, RNF43, RNF44, RO60, ROCK2, ROPN1B, ROS1, RP2, RPL28, RPL31, RPL8, RPP30, RPS6KA1, RPS6KB1, RRM1, RSPH10B, RTL4, RTL6, RUFY4, RUNX1T1, RWDD2B, S100A1, S100A2, SACK1D, SACS, SAE1, SAMD11, SAMD4B, SAMD8, SAP30L, SAXO6, SCGB1A1, SCML1, SCN1B, SCN8A, SCO1, SCRN1, SEC14L2, SEC22C, SEH1L, SEMA4C, SENP1, SEPSECS, SEPTIN11, SEPTIN14, SEPTIN4, SERAC1, SESN3, SETD5, SETD7, SEZ6L2, SF3A3, SFI1, SFSWAP, SFXN3, SGTA, SH2B3, SH3GL2, SHISA5, SIGLEC11, SIGLECL1, SIM2, SIN3A, SIRT1, SIVA1, SIX5, SKIL, SKP2, SLAMF6, SLC10A2, SLC10A4, SLC16A2, SLC17A1, SLC17A7, SLC20A1, SLC22A11, SLC22A23, SLC24A1, SLC24A2, SLC25A10, SLC25A36, SLC26A5, SLC2A10, SLC35F1, SLC35F5, SLC35F6, SLC38A1, SLC38A12, SLC38A2, SLC39A11, SLC41A1, SLC46A1, SLC46A3, SLC4A4, SLC5A3, SLC60A1, SLC6A1, SLC6A17, SLC6A18, SLC6A4, SLC6A8, SLC9B1, SLCO3A1, SLF2, SLX4, SMAP2, SMG1, SMG7, SMIM13, SMIM15, SMIM7, SMN1, SMN2, SMPX, SMURF1, SMYD2, SNCAIP, SNCB, SNRNP40, SNRNP48, SNX10, SNX19, SNX20, SNX27, SNX30, SNX6, SOBP, SOCS5, SOCS6, SORBS2, SORCS3, SORT1, SOX12, SOX13, SOX4, SOX7, SP1, SP3, SPACA7, SPATA13, SPATA9, SPC25, SPEG, SPEGNB, SPIRE1, SPP2, SPSB4, SPTB, SRRM4, SRSF11, SRSF6, SRXN1, SSBP3, SSPN, SSR1, SSR3, ST3GAL3, ST3GAL6, ST6GAL2, STAG1, STAM, STAMBP, STK26, STK33, STPG4, STRA6, STRAP, STT3A, STUM, STX6, STX8, STXBP3, STXBP5, STYX, SUFU, SULF2, SULT1E1, SUMO3, SUSD3, SUSD5, SWAP70, SYCP1, SYNDIG1, SYPL1, SYS1, SZRD1, TAC1, TAF1, TAF2, TBC1D9B, TBL1X, TBX1, TBX6, TC2N, TCEAL3, TCEAL5, TCEAL7, TCEAL8, TCEAL9, TCF12, TCF3, TCF4, TCF7L2, TCP11, TCTN1, TEAD1, TENT4B, TES, TET2, TEX264, TFAP2C, TFCP2, TFCP2L1, TGFBR1, TGIF2, TGM4, THAP10, THAP11, THEMIS2, THOC5, THRAP3, THRB, TIPARP, TIPE1, TLCD4, TLK1, TMCO4, TMED10, TMED5, TMED7, TMEM143, TMEM178B, TMEM184B, TMEM196, TMEM198, TMEM260, TMEM33, TMEM37, TMEM38B, TMEM43, TMEM53, TMEM62, TMEM68, TMEM87B, TMOD2, TMTC4, TNFAIP8, TNFRSF1A, TNFSF12-TNFSF13, TNFSF13, TNFSF4, TNIK, TNK1, TNRC6B, TOM1L2, TOP1, TOX, TP53INP2, TPM4, TRABD, TRAM1, TRAPPC13, TRAPPC3L, TREM1, TREML1, TRIB1, TRIM2, TRIM47, TRIM8, TRMT11, TRMT9B, TRPS1, TSC1, TSHZ3, TSN, TSPAN11, TSPAN14, TSPO, TSR1, TTC14, TTLL12, TTLL6, TTN, TULP4, TXLNG, UBA3, UBE2C, UBE2D2, UBE2D3, UBE2Q1, UBE2V1, UBE3D, UBP1, UBR3, UBXN2B, UCP3, UIMC1, ULBP1, ULBP2, UNC5A, UNC5D, UNC93A, UPF2, UPK3B, URI1, USP10, USP25, USP34, USP39, USP47, USP7, UTP14C, VAC14, VAPA, VCX, VCX2, VCX3A, VCX3B, VCY, VCY1B, VDAC2, VEGFD, VIM, VIPR1, VIT, VLDLR, VMA12, VPS26A, VPS37A, VSIR, VSTM2L, VSTM4, VSX1, VWC2L, WAPL, WDR20, WDR36, WDSUB1, WEE1, WIPF1, WLS, WNT5A, WWC1, WWP1, XPR1, XRN1, YBX2, YIPF5, YIPF7, YJU2, YPEL4, YTHDF3, YWHAZ, ZBED8, ZBTB4, ZBTB44, ZC3H12C, ZC3H6, ZC3H7A, ZC3H7B, ZCCHC14, ZCCHC24, ZCRB1, ZDHHC19, ZDHHC3, ZEB2, ZER1, ZFAT, ZFHX3, ZFP2, ZFP36L2, ZFPM2, ZHX2, ZIC1, ZKSCAN3, ZMAT3, ZMIZ1, ZMPSTE24, ZMYND11, ZMYND8, ZNF148, ZNF19, ZNF219, ZNF24, ZNF275, ZNF280D, ZNF292, ZNF3, ZNF334, ZNF35, ZNF385A, ZNF423, ZNF444, ZNF483, ZNF510, ZNF518A, ZNF551, ZNF565, ZNF568, ZNF585A, ZNF592, ZNF607, ZNF609, ZNF624, ZNF644, ZNF649, ZNF655, ZNF7, ZNF704, ZNF705A, ZNF705B, ZNF705D, ZNF746, ZPLD1, ZRANB1, ZSCAN5A, ZSWIM2

Column: jcm-09-02530-s001.xlsx-Table_S8-Unnamed_5
Caption: Click here for additional data file
Genes (6): CDKN1A, GNAQ, MAPK10, NFKB1, PPP2R1B, RHOA

Column: jcm-09-02530-s001.xlsx-Table_S8-Unnamed_6
Caption: Click here for additional data file
Genes (8): CRK, EPHA2, FAS, INSRR, MICB, MLXIP, TGFB2, TRPC3

Column: jcm-09-02530-s001.xlsx-Table_S8-Unnamed_7
Caption: Click here for additional data file
Genes (7): ATP2A3, CDC42, MAP2K4, NFKB1, PLA2G6, RELA, ZFP36

Column: jcm-09-02530-s001.xlsx-Table_S8-Unnamed_8
Caption: Click here for additional data file
Genes (8): IKBKB, KCND3, MAPK10, NFKB1, RAB5A, RELA, SHC2, TRAF3

Column: jcm-09-02530-s001.xlsx-Table_S8-Unnamed_9
Caption: Click here for additional data file
Genes (8): EREG, ERG, GNB4, MAPK10, PPARGC1A, RELA, WIPI2, YWHAZ

Column: jcm-09-02530-s001.xlsx-Table_S8-Unnamed_10
Caption: Click here for additional data file
Genes (7): EGF, FAS, GNB4, IFIT1B, IKBKB, PUM1, SMAD4

Column: jcm-09-02530-s001.xlsx-Table_S8-Unnamed_11
Caption: Click here for additional data file
Genes (8): CDC42, IKBKB, KLK3, NFKB1, PIK3CD, RELA, TNFRSF1A, XBP1

Column: jcm-09-02530-s001.xlsx-Table_S8-Unnamed_12
Caption: Click here for additional data file
Genes (8): CDK6, GSK3B, OAS1, PDPK1, PIK3CD, PLA2G2D, RPS6KA3, TRAF3

Column: jcm-09-02530-s001.xlsx-Table_S8-Unnamed_13
Caption: Click here for additional data file
Genes (8): EGF, GRIN3A, IKBKB, MAPK1, MAPKAPK2, NFKB1, PDPK1, PIK3CD

Column: jcm-09-02530-s001.xlsx-Table_S8-Unnamed_14
Caption: Click here for additional data file
Genes (6): CDK6, GSK3B, PIK3CD, RELA, SLC1A6, SOS1

Column: jcm-09-02530-s001.xlsx-Table_S8-Unnamed_15
Caption: Click here for additional data file
Genes (7): ATG2A, ERBB3, GSK3B, MAP2K4, MAPK1, PLA2G12B, TNFRSF1A

Column: jcm-09-02530-s001.xlsx-Table_S8-Unnamed_16
Caption: Click here for additional data file
Genes (7): CREB3L1, DDB2, EGF, GRIA3, IKBKB, MAPK8, SHC2

Column: jcm-09-02530-s001.xlsx-Table_S8-Unnamed_17
Caption: Click here for additional data file
Genes (8): CDK6, FGFR2, GAB1, GRIN2D, IKBKB, PLD1, PYGM, YWHAQ

Column: jcm-09-02530-s001.xlsx-Table_S8-Unnamed_18
Caption: Click here for additional data file
Genes (8): GFPT1, PAK2, PIK3CD, PLA2G3, PLAT, RB1, SP1, TNFRSF1A

Column: jcm-09-02530-s001.xlsx-Table_S8-Unnamed_19
Caption: Click here for additional data file
Genes (8): ATG14, EGF, GSK3B, MAPK8, MAPK9, NFATC4, PDGFRA, SLC2A1

Column: jcm-09-02530-s001.xlsx-Table_S8-Unnamed_20
Caption: Click here for additional data file
Genes (7): ATXN3, CBL, GNB5, MAPK1, MAPK9, RPS6KA1, SOS1

Column: jcm-09-02530-s001.xlsx-Table_S8-Unnamed_22
Caption: Click here for additional data file
Genes (6): CLDN10, GSK3B, MAPK9, PGF, PPP1R3D, RB1

Column: jcm-09-02530-s001.xlsx-Table_S9-Unnamed_4
Caption: Click here for additional data file
Genes (21): ADRB3, CASP3, CBL, COL3A1, CRY2, DYNC2LI1, EDN1, EZH2, FZD3, GDF6, GNG5, HAND1, HMGA2, IGF1R, IL13, MAPK8, MDM4, NGF, NRAS, TGFBR1, TMPRSS2

Column: jcm-09-02530-s001.xlsx-Table_S9-Unnamed_5
Caption: Click here for additional data file
Genes (30): ABL2, ATP2A2, ATP6V1F, CASP3, CBL, CDKN1A, COL1A2, COL3A1, EDN1, FZD3, GDF6, GNG5, IGF1R, KMT2D, KPNA4, MAP3K1, MAP4K3, MAPK8, MEF2D, NRAS, PARD6B, PBX1, PRKAA2, PRKAR2A, PTAFR, RSPO2, SCD, SOCS1, TGFBR1, TMPRSS2

Column: jcm-09-02530-s001.xlsx-Table_S9-Unnamed_6
Caption: Click here for additional data file
Genes (28): ACVR1C, ARG2, ATP2A2, CASP3, CDKN1A, COL1A2, COL3A1, COL4A2, E2F5, FASLG, HTR1E, IGF1R, IL10, IL6R, IRS2, ITGB3, KMT2E, MAP3K1, MAPK8, NRAS, PARD6B, PDGFB, RICTOR, RORC, RRM2, SOCS1, TGFBR1, TP53

Column: jcm-09-02530-s001.xlsx-Table_S9-Unnamed_7
Caption: Click here for additional data file
Genes (38): ACVR2B, ATP2A2, ATP2B1, BCL2L1, CALM1, CASP3, CCND1, CDKN1A, CLOCK, COL1A2, COL4A6, E2F2, EDN1, EEF2K, ESPL1, FAS, FNIP1, FZD4, IGF1R, INSR, IRS2, ITGB7, KMT2D, MAPK8, NKD1, NRAS, OSMR, PAK1, PARD6B, PBX1, PCGF3, PLCB4, PLXNA4, RALB, SETDB1, SOCS1, SOCS4, TP53

Column: jcm-09-02530-s001.xlsx-Table_S9-Unnamed_8
Caption: Click here for additional data file
Genes (43): AP1S1, ATP2B1, CASP3, CCND1, CDKN1A, CRK, CRY1, CSNK2A1, CXCL8, DLST, E2F2, E2F5, EDN1, ERBB2, FAS, FASLG, FZD4, GNAL, HIPK2, IL10, INSR, IRS2, ITGB3, MAPK8, NKD1, NRAS, PAK1, PBX3, PDGFB, PLCB4, PPP2R2A, PRLR, RAB11FIP4, SEMA4C, SMAD2, SMARCAD1, SOCS1, SOCS4, TNFRSF1B, TNFSF10, TP53, TSC1, WNT9B

Column: jcm-09-02530-s001.xlsx-Table_S9-Unnamed_9
Caption: Click here for additional data file
Genes (43): ABCC8, ACVR2A, ACVR2B, ADCY9, ATP6V1F, CALM1, CASP3, CCND1, CCND2, CDKN1A, COL4A2, E2F2, EEA1, ELOB, EXOC5, FAS, FASLG, FBXL3, FZD4, GHR, GNAL, GNAQ, HTR4, IL6, INSR, IRS2, ITGB8, MAP3K1, MAPK9, NRAS, PAK1, PLCG2, PLXNC1, PRDM2, PRKAA2, RALB, RB1, RDX, SMAD2, SOS1, TP53, TSC1, WNT9B

Column: jcm-09-02530-s001.xlsx-Table_S9-Unnamed_10
Caption: Click here for additional data file
Genes (47): ACVR1B, ADCY9, ASAP1, BCL2L1, CACNA1D, CALM1, CASP3, CCND1, CCND2, CDKN1A, COL4A2, COL4A6, CRK, DAPK1, E2F2, ELK4, EPHA4, FAS, FASLG, FZD4, IGF1R, IL10, IRS2, ITGB3, KMT2A, LHCGR, MAPK8, MAPK9, PLCG2, PPP3CA, PRKAA2, PTEN, RARB, RASGRP1, RB1, RORA, SLC16A10, SLC25A4, SMAD2, SMARCC1, SOCS4, TAB2, TBC1D17, TGFB2, TP53, WASL, WNT9B

Column: jcm-09-02530-s001.xlsx-Table_S9-Unnamed_11
Caption: Click here for additional data file
Genes (52): ADCY9, ADIPOR2, AKT3, ATP6V0A2, BCL2L1, CACNA1D, CACNA1E, CASP3, CCND1, CCND2, CDKN1A, CHRD, CLEC1B, COL4A1, COL4A2, COL4A6, CXCL8, DVL3, E2F2, ERBB2, FADD, FAS, FASLG, GAB1, GNAL, IL10, IL6R, INSR, ITGB7, KPNA1, LGR4, NPAS2, OSMR, PDGFB, PLCB4, PLCG2, PRKAA2, PRLR, RB1, ROCK1, RPS6KA3, SEMA4F, SETD2, SKIL, SLC25A4, SMAD2, SMCR8, SQSTM1, THRA, TNFRSF1B, TP53, TSC1

Column: jcm-09-02530-s001.xlsx-Table_S9-Unnamed_12
Caption: Click here for additional data file
Genes (48): ADCY9, ADIPOR2, BHLHE41, CACNA1D, CALM1, CAMK2G, CASP5, CCND1, CCND2, COL1A1, COL4A6, CREB3L2, DAPK1, DHTKD1, E2F2, EIF4EBP1, ERBB2, FAS, FASLG, IL6R, INSR, ITGB7, MAP3K14, MAPK8, MAPK9, MEF2C, MMP1, MYCN, NRAS, PDGFB, PIK3R1, PLCB4, PLCD4, PLCG2, PPP2R2A, PTEN, RB1, SEMA3F, SH2B3, SLC25A4, SMAD2, SMAP2, SOS1, SPTLC1, TBC1D15, TP53, TSC1, WNT9B

Column: jcm-09-02530-s001.xlsx-Table_S9-Unnamed_13
Caption: Click here for additional data file
Genes (53): ACVR2A, BCL2L1, CACNA1D, CALM1, CCND1, CCND2, CDC25A, COL1A1, COL4A1, CREB3L2, CRK, DCN, DVL3, E2F1, E2F2, EGLN3, ERBB2, FAS, FASLG, FBXW11, GAB1, GHR, GNAQ, HDAC2, HK2, HOXA9, IL12B, IL6, ITGB7, JAM2, MAPK9, NEDD4L, NLK, NSD3, P2RX1, PAK1, PLCG2, PPARGC1A, PTEN, RB1, SEMA4G, SLC25A4, SMAD2, SOS1, STEAP3, STK4, TCF7L1, TGFB2, TNFSF10, TP53, ULK1, WDR41, WNT9B

Column: jcm-09-02530-s001.xlsx-Table_S9-Unnamed_14
Caption: Click here for additional data file
Genes (50): ACVR1, ACVR1B, ADCY9, ATP6V1A, BCL2L11, BHLHE40, BRAF, CACNA1D, CAMK2G, CCND1, CCND2, CHRNA7, COL1A1, COL4A1, COL4A5, CREB3L2, CXCL8, DVL3, E2F2, ELK4, EPAS1, ERBB2, EZH1, FZD4, HDAC2, IL6, ITGB3, MAPK9, MC2R, MFN2, PAK1, PDGFRA, PIAS4, PLCB4, PLCG2, PPARGC1A, PRKAA2, RB1, RPRM, RPS6KA5, SGMS1, SLC2A4, SLC38A9, SOS1, STAT3, TEAD3, TP53, TRAF5, WASL, WIPI2

Column: jcm-09-02530-s001.xlsx-Table_S9-Unnamed_15
Caption: Click here for additional data file
Genes (50): ADCY9, ADRB1, AKT3, AMOT, ATG16L1, ATP6V1B2, BCL2L1, CALM1, CAMK2G, COL1A1, COL4A1, CREB3L2, CRK, CXCL8, E2F1, E2F2, EIF4EBP1, EPHA3, FAS, FBXO32, FZD4, GADD45A, GNAQ, HIF1A, IL6, IRF1, IRF9, ITGB3, ITGB8, KMT5B, MAP3K5, MMP2, MMP3, PFKP, PIK3R1, PLCB4, PPARGC1A, PRKAA2, PRKAG2, RARB, RB1, RCHY1, RUNX1T1, SERPINB9, SNX6, SOS1, STAT3, TGFB2, TGFBR2, VAV3

Column: jcm-09-02530-s001.xlsx-Table_S9-Unnamed_16
Caption: Click here for additional data file
Genes (53): AKT3, ATP6V0D2, BCL2L11, CACNA1D, CALM1, CCND1, CCNG2, CD86, CERS6, CHD4, COL4A1, COL4A5, CREB3L2, CREB5, CRK, CXCL8, DVL3, E2F1, E2F2, EIF4EBP1, ERBB3, FADD, FGF5, GAB1, HIF1A, INSR, IRF1, KMT2B, LAMA1, LIMK2, MAPK9, MED12L, MMP2, MTMR14, PIK3CA, PLCB1, PLCB4, PPP2R2A, PRKAA1, PRKAA2, PRLR, PTEN, RAB11FIP2, RARB, ROCK1, RPS6KA3, RPS6KA5, SETDB1, SMAD2, SOS1, TAB2, TGFBR2, VAV3

Column: jcm-09-02530-s001.xlsx-Table_S9-Unnamed_17
Caption: Click here for additional data file
Genes (53): ADRB1, AKT3, ARAP3, ATP6V1B1, BAD, BCL2L1, BNIP3L, BRAF, CACNA1D, CCND1, CD247, COL4A2, CREB5, CSNK2A1, DVL3, E2F1, EIF2S1, EPHB1, ERBB2, GAB1, HIF1A, IL22RA1, IL6, ITGB8, MAP4K4, MAPK9, NLK, PAK1, PAK5, PDGFB, PDGFD, PFKP, PLCB4, PPP1R3B, PPP3CA, PPP3R1, PTEN, RB1, RPS3, SLC2A2, SLC8A2, SMAD2, SOCS6, SOS1, SUV39H2, TAB2, TCF7L1, TGFBR2, TP53, TRAF5, ULK1, WNT9B, ZFYVE16

Column: jcm-09-02530-s001.xlsx-Table_S9-Unnamed_18
Caption: Click here for additional data file
Genes (49): AKT3, ARAP3, ASH1L, CACNB4, CCND1, COL4A2, COL4A5, COL4A6, CREB5, CXCL8, CYTH3, E2F1, EGR2, EP300, ERBB3, EREG, FMOD, FNIP2, FOXO3, GCK, GNAQ, HBEGF, IL12B, IRF1, LAMA3, MAPK9, MEF2C, MTMR4, PAK1, PDGFB, PDGFRA, PIK3R1, PLCB4, PPP3CA, PTEN, RAD9A, RB1, RIGI, RPS6KA5, S1PR1, SESN3, SOS1, SRGAP3, STAT3, TAB2, TGFB2, TP53, USP15, WNT9B

Column: jcm-09-02530-s001.xlsx-Table_S9-Unnamed_19
Caption: Click here for additional data file
Genes (50): ACAT1, AKT3, ASPH, BCL2L1, BRAF, CAMK2G, CASP8, CCND1, CHMP1B, COL1A1, COL4A6, CREB5, CRK, DUSP1, DVL3, E2F1, EREG, FADD, FOXO3, FZD5, GNAQ, HK2, IFNA8, IL6, INSR, JAK1, KMT2A, LAMP2, LRP6, MAP3K14, MAP3K5, MDM2, MET, MMP1, NCOA3, PLCB1, PLCG2, PORCN, PPP3CA, PTEN, RB1, RUNX1, SOCS3, SOS1, TCF7L2, TGFB2, TGFBR2, TNFSF11, ULK1, YAP1

Column: jcm-09-02530-s001.xlsx-Table_S9-Unnamed_20
Caption: Click here for additional data file
Genes (47): ADCY1, AGAP3, AKT3, CAMK2G, CCND2, CCNT2, CNTFR, COL4A3, COL4A5, CREB3L2, CRK, CXCL8, CYSLTR1, CYTH2, DCN, DUSP9, E2F1, EIF4EBP1, FADD, GADD45A, HRAS, IFNA8, IL12B, IL6, IL6R, KAT2B, MAP2K4, MAP3K14, MAP3K5, MAPK10, MAPK9, MEF2B, PDGFRA, PDPK1, PIK3CA, PIK3R1, RAB7A, RAG1, RB1, RGMB, SETD1A, STAT3, STK11, TGFB2, TGFBR2, TP53, UNC5A

Column: jcm-09-02530-s001.xlsx-Table_S9-Unnamed_21
Caption: Click here for additional data file
Genes (47): ACVR1, AKT3, ATR, AXIN2, BMPR2, BRAF, CCND2, CDH1, CREB3L2, CRKL, CYTH2, E2F1, EDNRB, ERBB2, GAB1, GNAQ, GNG2, IFNA8, IL6, KCNMB2, LRP6, MAPK14, MAPK9, MEF2C, MYD88, PAK5, PAX3, PIK3CA, PIK3R1, PIPOX, PLCB1, PLCD4, PLCG2, PPP3CA, PRAP1, PRKN, RAB10, RB1CC1, RSPO4, SLC2A2, SLC8A2, SOS1, TCF7L1, TGFB2, TSC1, VAV3, ZFYVE9

Column: jcm-09-02530-s001.xlsx-Table_S9-Unnamed_22
Caption: Click here for additional data file
Genes (49): AKT3, ATP1A2, ATP6V1E1, BAD, BMPR2, BRAF, CACNA1D, CAMK2G, CASP8, CCND1, CDKN1B, CREB3L2, CREBBP, CXCL8, DLX5, FADD, FGD4, FOXO3, FRMD6, GADD45A, IL12B, IL6, ILK, ITCH, LAMA1, LAMTOR5, LRP6, MAPK9, MKNK2, PDE8B, PDGFD, PIK3R1, PLCB1, PLCG2, PLOD2, PPP2R5E, PPP3CA, RHOT1, ROCK1, RRAGD, SESN1, SLC2A4, SOS1, STAMBP, STK4, TGFB2, TGFBR2, TSC1, WNT9B

Column: jcm-09-02530-s001.xlsx-Table_S9-Unnamed_23
Caption: Click here for additional data file
Genes (49): AKT3, ATF4, BAMBI, BMPR2, BRAF, CAMKMT, CD247, CDC23, CDKN1B, CSF2RA, CXCL8, E2F1, EP300, ERBB4, FBXO22, FBXW11, FOXO3, GAB1, GADD45A, GCK, GNAI1, GRIA2, HRAS, LAMA3, LIF, MAP3K3, MAPK10, MAPK9, MET, PAK1, PIK3CA, PIK3R1, PKN3, PLCD4, PPP2R2C, PPP3CA, PTEN, RASD1, ROCK1, RPS6KA3, RRAGD, SEMA7A, SMAP1, STK11, TGFB2, TGFBR2, TP53, TRIP10, ZMAT3

Column: jcm-09-02530-s001.xlsx-Table_S9-Unnamed_24
Caption: Click here for additional data file
Genes (46): AKT3, ATP6V0D1, BAD, BRAF, CALM2, CCNB1, CDH1, CDKN1B, CERS3, COL1A1, CREB5, CXCL6, ELOB, FOXO3, GADD45A, HDAC2, IFNA8, MAPK10, MAPK9, MDM2, MECOM, MYD88, NLK, PDE1C, PIK3CA, PIK3R1, PLCB1, PLCG2, PTEN, RAB5B, RAP1B, REST, ROCK1, SMAD5, SNX5, SOCS5, SOS1, SQSTM1, TCF7L1, TGFA, TGFB2, TGFBR2, TP53, TRPC5, VANGL1, WNT3

Column: jcm-09-02530-s001.xlsx-Table_S9-Unnamed_25
Caption: Click here for additional data file
Genes (52): ADCY1, BAD, BAMBI, BCL2L11, BRAF, CALM2, CAMK2G, CDKN1B, COL4A3, CREBBP, CRKL, DVL3, DYNC1LI2, E2F1, EIF4EBP1, EPHA7, FGF5, FGF9, GADD45A, GNAI1, GNAQ, GNB5, GNG2, IRF9, KMT2A, MAP3K2, MAP3K8, MAPK12, MAPK9, MDM2, NBL1, NFATC3, PDPK1, PIK3CA, PIK3R1, PLCG2, PPP3R1, PRKAA2, PTEN, PTGER3, SIRT1, SLC2A4, SMAD4, SMAD5, SMAD7, SOCS3, SOS1, TFE3, TGFBR2, ULK1, WNT2, ZFYVE16

Column: jcm-09-02530-s001.xlsx-Table_S9-Unnamed_26
Caption: Click here for additional data file
Genes (47): ADCY1, AKT3, ATP6V0E2, BAD, CALM2, CASP8, CDKN1B, COL4A1, CREB5, CRKL, DRD1, DUSP9, E2F1, EP300, ERBB2, F3, FADD, GNAQ, HBEGF, HIF1A, HRAS, KCNMA1, LAMA3, LCK, LDLR, MAPK14, MAPK9, MDM2, MED13, MICOS10-NBL1, PDE3B, PFN2, PIK3CA, PIK3R1, PKN2, PLCB1, PPP3R1, RAB11FIP5, RAB14, ROCK1, SERPINB5, SMAD4, SOS1, SPTLC2, STAT3, TGFA, TGFBR2

Column: jcm-09-02530-s001.xlsx-Table_S9-Unnamed_27
Caption: Click here for additional data file
Genes (46): ADCY1, AKT3, BAD, CAMK1G, CAMK2G, CASP8, CCNG2, CDH1, CDK1, CHRM2, CLEC4E, COL1A1, COL4A3, CREB3L2, CREB5, CRKL, EFNB3, EP300, FOXO3, FZD5, IL12B, JAK1, LAMA2, MAPK10, MET, MMP3, PDGFB, PIK3CA, PIK3R1, PLCB1, PPP2R2A, PTEN, PTK2, RAB5B, RBL1, RHEB, SGPP1, SMAD4, STAT3, STK11, TBL1X, TCF7L1, TGFA, TGFBR2, TRIM5, TYRP1

Column: jcm-09-02530-s001.xlsx-Table_S9-Unnamed_28
Caption: Click here for additional data file
Genes (49): ADCY1, AKT3, BAD, BAG4, BCL11B, BCL2L1, BID, BRAF, CCND1, COL4A3, CREB5, CREBBP, CRKL, CRTC2, DUSP16, ERBB2, ETS1, FOXO3, FZD10, GNG2, HRAS, KCNJ8, KPNA3, LLGL1, MAPK12, MAPK14, MCL1, MDM2, MMP2, MTMR3, MYD88, NF1, PDPK1, PIK3CA, PIK3R1, PLCB1, PTEN, PTK2, RALA, RAPGEF4, RGMA, SEMA3D, SESN1, SQSTM1, STAT3, TCF7L1, TGFA, TGFB2, ZFYVE9

Column: jcm-09-02530-s001.xlsx-Table_S9-Unnamed_29
Caption: Click here for additional data file
Genes (47): ADCY1, AKT3, ARNT2, ATF4, BAD, CCKBR, CDKN1B, COL4A1, CYLD, EGR2, EP300, EPHA5, ETV1, FBXW11, FGFR2, FN1, FYCO1, GNAI1, HBEGF, HRAS, HSPA8, LATS1, MAPK14, MED30, MIOS, MMP2, NCEH1, NEUROG1, NOTCH3, PAK1, PDE3B, PDGFRA, PIK3CA, PPP2R2C, PPP3R1, PTEN, RALA, RAP1B, RB1, ROCK1, SIRT1, SMAD7, STAT3, STK11, TCF7L1, TCF7L2, TRAF5

Column: jcm-09-02530-s001.xlsx-Table_S9-Unnamed_30
Caption: Click here for additional data file
Genes (42): AKT3, ATP6V1A, AXIN2, BMPR2, BRAF, CACNA1E, CALM2, CAMKK2, COL4A5, CRK, CRKL, DDX5, E2F1, EIF4EBP1, GABBR2, GADD45A, GNAI1, GNB5, GPC3, ITGA3, JAK1, LIF, LTBP1, MAP2K4, MAPK10, MAPK14, MDM2, PLCB1, PPP2R2A, PPP2R2C, PPP3R1, RAB22A, RAB2A, RAB7A, RAP1A, RB1CC1, RHEB, S1PR5, TCF7L1, TGFA, WNT10B, ZEB1
